Paper: PMC11949116
Gene lists read by software from the paper's tables and supplementary files (Rummagene). Names were converted to human gene symbols, whatever the organism studied; row order is not kept.

Column: peerj-13-19130-s006.xlsx-Table_S7-Table_S7_Classification_of_blast_results_of_fungi
Genes (9): ADCY1, ADCY7, ADCY6, ADCY3, ADCY4, ADCY5, ADCY9, ADCY8, ADCY2
